Paper: PMC13694392 (part 1 of 8)
Source: Rummagene, which extracts columns of genes from supplementary tables. Genes are given as human symbols even where the study used another organism, and not in the table's order.

Column: 401_2026_3110_MOESM2_ESM.xlsx-Index-Table
Genes (19): HTR1E, RPS15, RPS29, RPS23, RPS21, RPS5, FAU, RPS18, RPS26, RPS27, RPS24, PSMD1, RPS13, RPS20, RPS25, RPS17, RPS19, RPS16, RPS28

Column: 401_2026_3110_MOESM2_ESM.xlsx-S5-Endothelial_cell
Genes (62): FKBP5, SBF2, RPS18, MAN2A1, ARB2A, APOD, RBMS3, USP3, ABCA8, FMNL2, ZBTB20, GAPDH, ARID1B, RPL3, GRAMD2B, SLC2A1, FRMD4A, SYT1, BCL2, PARD3B, ZCCHC7, PRKAR1A, DOCK10, NRGN, NPDC1, SNAP25, RALGAPA2, DISC1, NRXN1, ZFAND3, TMSB4X, NFIA, RORA, SPARCL1, PARD3, QKI, IMMP2L, RPS7, STMN2, RPS28, RPL41, WDR70, EID1, PKM, ARHGAP31, COX6C, ARHGAP42, ABCA6, PCCA, COX7A2, CALM3, AUTS2, MAGI2, ABCA1, NACA, SPIDR, KAZN, N4BP2L2, TTC17, ADGRB3, SNX29, CALM1

Column: 401_2026_3110_MOESM2_ESM.xlsx-S5-InNeuron
Genes (571): PLP1, RASSF4, NTNG1, SELENOH, CALM1, YARS1, LRRTM4, NCOR1, SLC44A1, FOXP1, ANKRD36C, RPS19, UQCRH, BCLAF1, CSMD1, RBM6, KCNC2, EID1, PCNT, MICU2, SNTG1, GABRB1, ANLN, PDE4DIP, ATP5IF1, SCG2, PTPRD, TSPYL2, TCF4, ICA1, MPHOSPH8, WSB1, PGP, PRRG1, RPL41, CELF2, EFHD1, CFAP298, STAT4, SMCHD1, ARX, RPS15A, KCNIP4, FBXL7, AEBP2, SV2B, TENM2, COX6C, TMEM179, RNF157, VGF, WDFY2, DDX24, CCAR1, HLTF, AMER2, PIP4K2A, CHCHD2, RPL9, TATDN3, EIF1B, IGSF11, COPS7A, PLA2G4C, LSAMP, KIAA0319L, USP33, RPL39, KCNAB3, CXXC4, KCNJ3, ORC2, HERC1, SGMS1, TMEM14A, EIF4A2, C20orf203, PHACTR1, CADM2, C11orf58, PLCXD3, SCML1, UBC, PITPNM3, PPIG, PSMA7, COPS9, NPTXR, KCND2, SPARCL1, DCTN2, GRIA4, TRANK1, CCPG1, INTU, AAK1, RPL37, ATP8A1, RPL36AL, FHIT, SUMF1, RPL38, MAP7, ZSWIM6, QKI, NFIA, MAFB, DDX18, ARL17B, SPPL2B, BACH1, MDH1, PSAP, SYN3, YLPM1, ATP1B1, ABHD18, NKTR, GNG4, CES4A, SRSF7, LHFPL2, CALM2, FKBP5, SGK1, ERBB4, NOP58, MDN1, GABRB2, CLTC, COX7C, RBM25, ENTPD5, CA2, EFNA5, CLMN, PDE10A, TMSB4X, UCHL1, PLCB1, ARSG, UBA6, UPF3A, LRRC7, CPLANE1, SRP14, SLC1A3, TBC1D32, ST18, PLXDC2, FXYD6, DPH6, BEX2, PDE3B, RPL19, LRRC37A2, ATP6V1C1, COBL, NELFA, SEC62, LDB2, RAB11A, KIF21A, CDH20, PAAF1, FAU, RPL23, FILIP1L, STMN1, GIPC1, BBS7, ATP5MJ, ARL4C, ANKRD26, MFN1, CCNI, BEX5, HSP90AB1, NPM1, DOCK4, SPTAN1, OGA, TMSB10, HNRNPM, PPP3CA, PEBP1, PGM2L1, PPP3CB, CCNH, ATP6V1B2, SORT1, ABCA5, FOXJ3, THRAP3, TAFA1, ULK2, BDP1, INTS2, ADAMTSL1, TCERG1, TARS3, EPB41L5, RTN4, SNRNP70, RTF1, RPS20, DDX55, MAP1LC3A, RPL24, TCF25, SPCS1, BBOF1, SEMA4B, GRM5, RPS25, EPHA3, SLC9A9, PNMA3, HTT, NFKB1, RBM39, ACTG1, OFD1, TRIM37, GRIPAP1, GOLT1B, NOXA1, SMAD9, FGFR2, PARK7, CCDC88A, MBP, ARGLU1, BEX1, TAF1, PREPL, PRMT7, YWHAB, SUB1, RPS21, SHC3, DYNC2I1, ZNF780B, CACNG8, ARID1B, AKAP9, ZC3H15, UBE2K, SPATA7, TUBB2A, RNMT, DHX36, MYL6B, DGKG, QTRT1, GOLGA8B, IL1RAPL1, SRRM3, TERF2IP, NACA, RPL10A, MFAP3L, AHI1, CCNL2, SLC35F4, NEMF, PLCH1, TAF1D, NDFIP1, METTL6, DYNC2LI1, GON4L, RALYL, PHF20L1, UNC13A, BEX3, UBE2V2, GSAP, ATRX, IGFBP5, CAPRIN2, LRP8, DPP10, DNM1, RPL11, LIFR, RPL3, PTGDS, ZRANB2, LUC7L3, U2SURP, APPBP2, RPL26, SIN3B, ATP11C, KANK1, CERCAM, CCDC136, GOLGA4, PRKG1, TCHP, SIDT1, SPG7, RPL35A, SLC5A3, ZNF540, UBE3A, STEEP1, CCK, USP11, ADGRL3, CEP57, PEAK1, SUGP2, VDAC3, RABGEF1, VSNL1, CCND2, KANSL1, PCDH7, YWHAG, ARMCX4, GAB1, ABCC5, ATP6AP2, WBP2NL, PRKAR1A, CLPX, RORA, SRRM1, HAGH, HES4, TFCP2, SRSF11, DOCK3, RPL27A, DDX17, PLCL1, PPM1H, HNRNPDL, RPL15, GFAP, PNN, NECAB1, ZNF483, PDGFD, ENO2, SRSF5, FRA10AC1, PDE4D, NFIB, BBS9, CKB, MBNL2, TRMT9B, RPL8, PARN, RPS27, NYAP2, SPRED1, RPS15, GOLGA8A, KCNQ5, SPP1, RNPC3, SLC1A2, HSPA8, CNTN5, PCDH9, NALF1, RPS12, ZNF207, SNAP91, POM121C, ZNF428, ADIPOR2, AKAP8L, HAT1, UNC5C, PDCD7, FAM3C, PPP6R2, SERINC1, DOCK10, KLHL23, TCEAL2, MRPS10, CACNA2D1, USP9Y, MRPL41, RIC3, COXFA4, GIT2, TIMP2, MATCAP1, VTI1A, GUCY1A2, GRIP2, NR2C1, INTS7, ENPP2, EVA1C, ARHGEF11, SRSF10, SLIT2, MRPS25, CALY, PKD1, WWOX, ZFP14, COX7A2, LRRC4C, RNF220, YTHDC2, KIF26B, RPL32, SFPQ, CYREN, FUT9, RSRC2, SLC4A8, NPTX1, SST, TESK2, ANKRD30B, LYRM9, ZDHHC14, RCN2, COPS4, DNM1L, RBM4, ARMCX3, VPS53, PJA2, ZFHX4, CIRBP, KLHDC1, TF, GLMN, CNTNAP2, TBC1D22A, NMU, TARBP1, CHSY3, METAP2, RFLNA, CCDC144A, ATRN, ADGRV1, PAFAH1B2, SARAF, NUCKS1, TNK2, SCAMP5, ATCAY, CDC37, PCDH8, SYT1, STMN2, SNX31, NRG3, SLC12A5, CADM1, DTD1, GNAQ, COL7A1, TUBA4A, DAP3, RPS18, LDHA, FOCAD, CEP192, TRPS1, FNBP4, KIF5C, DYNC1H1, KIF13A, NDUFA1, LYST, GAD1, COQ4, LRRC39, RNASET2, NRGN, CSMD3, EDIL3, PNMA2, NDUFB2, LCMT1, SKP1, DOK6, SENP5, DENND2B, BTBD8, CHGB, SESN1, CRLF3, UPP1, MEIKIN, PDE5A, ADGRB3, HINT1, FDFT1, PWWP3A, ZIM2, METAP1D, PIK3C2A, AARSD1, HS3ST5, PDIA2, ZEB2, FRY, DLG2, PGAP2, H3-3B, RASGRF2, SULT4A1, SEM1, RPL36A, RPS24, SLC38A2, ELAPOR2, RGS4, PTCHD4, RFX3, RPL37A, MZT2B, EIF5B, RPS7, ITFG1, ATP5MK, PEX5L, SLCO3A1, PAG1, DIXDC1, DSTN, PAFAH1B1, SLC39A6, NUP160, MYO16, UNC5D, FMNL2, RPL34, CDH12, RPS27A, TCF12, LRRTM3, SNRPA1, EEF1B2, HGSNAT, RPL6, LTN1, UQCRB, SAFB2, MOK, GNPTAB, SCG5, TOMM20, ATP5F1A, ANKH, ZNF536, ELP2, TMEM59L, GPC6, FLRT2, SCD, COL25A1, CLSTN3, NAP1L5, NDUFB1, NDRG1

Column: 401_2026_3110_MOESM2_ESM.xlsx-S5-OPC
Genes (100): PIGC, SLC8A1, TMTC1, CYRIB, FGF14, ENC1, ROBO2, PARD3, NEGR1, NRGN, SNAP25, ATP5PO, TMSB4X, TAFA1, ADGRB3, LRP1, EPN2, BEX3, WSB1, COL9A2, RPL13, GPR158, CFTR, TUBA1B, UCHL1, VEGFA, RPGR, SLC38A2, CASK, GFAP, SOX4, FNBP4, GOLGA8B, ASTN2, ENOSF1, HMGN1, MAP1B, PLEKHH2, RPL7A, FBXO31, TLE1, LUC7L3, SUMF1, SPG7, ARSG, PRICKLE1, SLAIN1, SMARCA2, CABLES1, BEX2, FKBP5, ZMYND8, AGBL4, TTLL6, CDH20, ARL17B, CACNB2, TUBB2A, SEM1, ACAN, SUSD4, SPATA6, ATP1B1, KCND2, PTN, GPCPD1, KCNJ3, MROH9, GOLGA8A, REV3L, SFPQ, KLHL23, PREX2, PNN, RGS7, SLC60A2, CAMK2A, ZFHX3, NRXN3, KANSL1, SYT1, CCSER1, PLPPR1, CIRBP, NEFL, FGF12, SREBF2, CCDC50, STMN2, ICA1, PDE5A, HIP1R, SIDT1, ABLIM3, ROBO1, SLC35D4, PAMR1, ANK2, GPM6B, MAP2

Column: 401_2026_3110_MOESM2_ESM.xlsx-S6-Endothelial_cell
Genes (42): RBM6, KAZN, PARD3, ARB2A, RANBP3L, WDR70, ABCA1, IMMP2L, BAZ2B, MAP4K3, SLC20A2, ARHGAP42, TTC17, QKI, TJP1, EXOC4, MTSS1, MAGI2, BCL2, PCCA, PARD3B, ANKRD44, RORA, RIN2, AUTS2, WDPCP, GRAMD2B, MARK3, SBF2, RBMS3, ARID1B, NSMCE2, LDLRAD3, ZCCHC7, CALM1, STK3, ADK, PCDH9, NFIA, KANSL1L, N4BP2L2, ZBTB20

Column: 401_2026_3110_MOESM2_ESM.xlsx-S6-InNeuron
Genes (114): LRP8, RGS4, LDB2, RPL3, KCND2, SPTAN1, H3-3B, NTNG1, NFIB, VGF, ADGRB3, SFPQ, RTF1, USP11, RNPC3, CELF2, GRIN2A, LUC7L3, MPHOSPH8, RPS7, SPARCL1, PGAP2, CNTN5, KCNQ5, INTU, SPP1, DPP10, SST, CADM1, ATP1B1, PDXK, TCEAL2, METAP1D, PTCHD4, FLRT2, TMSB4X, PLCB1, TIMP2, RORA, NFIA, AEBP2, LSAMP, GRIA4, ARSG, MOK, EFNA5, FGF14, C11orf58, USP9Y, MYO16, EID1, PAFAH1B1, PHACTR1, SRSF5, NRG3, ACTG1, SRSF11, TERF2IP, TAFA1, GAD1, CALM1, DCTN2, AHI1, TCF4, HSP90AA1, FUT9, TCF25, FBXL7, DDX24, CSMD1, ADGRV1, CADM2, IL1RAPL1, ARL17B, SLC35F4, DOK6, GABRB2, GUCY1A2, CIRBP, BEX2, PDE3B, ERBB4, PCDH9, PLA2G4C, SLC1A2, SYT1, PEBP1, SARAF, DIXDC1, CCDC88A, RBM4, KCNJ3, ZNF483, MSH4, DLG2, RPS27, ARID1B, FRY, BEX1, SSBP2, CALY, GOLGA8B, MRPL41, NALF1, GRIPAP1, KCNC2, GABRB1, SCAMP5, PHLPP1, TBC1D32, PTGDS, SYN3, CHSY3, GRM5

Column: 401_2026_3110_MOESM2_ESM.xlsx-S6-OPC
Genes (69): FNBP4, PARD3, SYT1, SLC35D4, TLE1, VCAN, ANKRD36, WSB1, ZMYND8, SMOC1, RDH14, RABEP1, KANK4, CREG2, BRINP3, VEGFA, DLGAP2, GOLGA8B, FBXO31, HIP1R, NRXN3, CACNB2, SPATA6, CASK, GAS7, SEM1, MT3, FGF14, RASD1, SORCS2, PNN, MGLL, ARSG, GALNTL6, CYRIB, NLGN1, IQCJ-SCHIP1, PIH1D1, PLPPR1, ACAN, LUC7L, CCSER1, FAM184B, AGT, SLC7A11, ANO5, ZNF536, RIMS2, SLC38A2, TCF25, GALR1, NEFL, ZNF195, CAMK2A, MT1X, RPRD2, SELENOP, ADGRB3, NT5C3B, EPHA6, KCNJ6, TRPM3, OTUD6B, RNF213, CLASP2, ASTN2, RGS7, REV3L, PLEKHH2

Column: 401_2026_3110_MOESM2_ESM.xlsx-S7-Endothelial_cell
Genes (27): COX7A2, RPL32, IMMP2L, SNAP25, EID1, MAGI2, RPL3, FRMD4A, STMN2, DOCK10, SLC2A1, NRGN, SPIDR, GAPDH, PKM, RPL41, RPS28, SYT1, FMNL2, B2M, RPS18, CALM3, TMSB4X, RALGAPA2, ZBTB20, TSC22D1, BEX1

Column: 401_2026_3110_MOESM2_ESM.xlsx-S7-InNeuron
Genes (617): TCERG1, GON4L, FAM153A, ATP6V1B2, PRKAR1A, NDUFB2, RBM25, MAFB, TFCP2, BBS7, FOCAD, FRA10AC1, FDFT1, QKI, RAB11A, PTCHD4, TSPYL2, SRRM1, NR2C1, STAG3, UNC80, RALYL, SEM1, ETFDH, ARGLU1, BTBD8, POM121C, WDR73, RPL23A, RPL6, RPL36A, TERF2IP, BACH1, ATP5F1B, NDN, TMSB10, ZNF540, PLCB1, AMER2, PPP3CB, TMSB4X, RASGRF2, LCMT1, TIMP2, SKP1, PHF20L1, COX7B, CACNG8, SYT1, YWHAG, FAM124A, KCNC2, RPL26, RIPK1, RPL34, ATCAY, SRSF11, GOLGA8B, DDX19A, ZIM2, STEEP1, ATP5PD, MAGI2, PLP1, RPL14, COL25A1, VPS53, UPP1, GOLGA8A, ELP2, GLMN, RPS20, ELOVL5, LIFR, DYNC2LI1, LRRC39, MRPS25, COQ4, KCNAB3, SLC1A3, RPL15, RPS15, TRMT9B, LUC7L2, DDX17, COX7C, HSPA8, PPP6R2, MSH2, PRMT7, RPL36AL, DOCK4, ATP5ME, PLA2G4C, COPS7A, TF, MAK, CEP192, LRRC4C, KANSL1, MTCH1, H3-3B, LUC7L3, UBE2V2, GFAP, GRIPAP1, NAP1L5, C11orf58, CADM2, PNCK, DDX24, C20orf203, SPTAN1, FOXP1, GSAP, NME2, DNM1, COXFA4, SRSF10, PHTF1, RAB3B, GNAQ, KCND2, RPS7, KCNIP4, SMCHD1, CADM1, GNG4, CAMK2N2, TM2D3, KIF26B, CYSTM1, PTGDS, ELOB, UNC5D, EIF2S2, EFHD1, FAM3C, PHACTR1, GIT2, ZNF536, CFAP97, ATP5PF, FUT9, PJA2, TESK2, SNX31, ARSG, YY1AP1, PIP4K2A, ATP5MK, PTPRD, MYEF2, ACSL6, ANKRD13C, NEGR1, RPS24, HSP90AB1, ELAPOR2, ATP5F1A, COX6B1, SUMF1, PDGFD, ZNF428, CCK, TPD52L2, NTNG1, TATDN3, RPL27A, HINT1, HERC1, COPS9, PILRB, PLXDC2, LRRTM4, LDHA, ARL17B, WBP2NL, TTN, PEX5L, TCEAL2, CCNL2, YARS1, EID1, CHCHD2, SULT4A1, GABARAPL1, GRIA4, ATP8A1, DNM1L, MPHOSPH8, MAP7, INTU, PCSK5, RNASEK, CLIC4, GRIP2, BEX4, NPTXR, ATP6AP2, FAM107B, PGAP2, BDP1, RPL9, TOM1L1, PLCL1, SNU13, CCNH, CACNA1A, ATP5MF, RPL41, TMTC2, SLC5A3, RPS12, PNN, NPTX1, LSAMP, IL1RAPL1, TRANK1, ICA1, PRRG1, THRAP3, RFX3, USP11, NMU, CDH12, TNRC6A, SNRNP70, PDE10A, HES4, SRP14, TCF12, SNCG, CPLANE1, PEG3, YWHAB, COPS4, ST18, TAF1, RPL39, RPL38, UPF3A, EVA1C, NRGN, SENP5, RSRC2, NDUFB1, MZT2B, TRIM37, ANKRD30B, RPL5, ARHGEF11, ATP6V1D, BIRC6, SCG5, MFAP3L, RPS19, KCNJ3, SCG2, SPP1, STAT4, RPS4X, PLCG2, EIF5B, WDFY2, KIF21A, DPH6, BEX1, MDH1, CYP4X1, CCDC88A, RPLP1, CALM2, EPB41L5, RPS3A, NKTR, PREPL, KIF13A, ADGRL3, NEMF, SLC39A11, VTI1A, CFAP298, CCNI, FLRT2, ZSWIM6, ATP5MJ, TUBA4A, PPT1, SPG7, FHIT, ARL4C, SARAF, RNMT, CHD7, SERINC1, GNG3, VGF, DDX18, KANK1, TCF4, SPCS1, UBL5, GABARAPL2, GABRB1, ADCY2, PAG1, DIXDC1, FBXL7, CSMD3, COL7A1, BEX5, RPL24, AMPH, FAU, HAT1, SPRED2, STMN2, ZFHX4, NUCKS1, CDH9, UCHL1, ZEB2, PKM, IGSF11, TBC1D22A, TARBP1, MATCAP1, EDIL3, ZDHHC14, CCDC144A, RCN2, ARMCX4, CIRBP, EIF4A2, CDK18, PCDH7, TOMM20, NFIA, ABAT, ABCC5, GOLT1B, RPL10A, HGSNAT, SCML1, GOLGA4, CCAR1, ESYT2, RPL32, LRP8, MBP, RPL11, NDUFC2, GABBR1, SORT1, U2SURP, SUB1, LHFPL2, NALF1, ATP5F1E, ENPP2, GIPC1, MRFAP1, RPS8, FMNL2, ERGIC1, ALCAM, SOD1, ARID1B, WSB1, RPS18, WWOX, DTD1, AHI1, EEF1B2, CCPG1, RPS23, STMN1, TMEM14A, PAFAH1B1, NDUFB8, DLG2, NDRG1, PWWP3A, PLCXD3, NPIPA1, ADGRV1, SPARCL1, RNASET2, ZC3H15, OFD1, LDB2, SFPQ, SAFB2, PTPRK, CCDC136, SNTG1, DYNC2I1, CAPRIN2, CHCHD10, TSPAN7, SV2B, RABGEF1, RPS25, DOCK10, CCT2, ACTN2, ADIPOR2, ZNF483, AGO4, PDCD7, NSG2, ISCU, RGS4, SIDT1, RPL35A, MRPL41, SCD, PRKG1, PARK7, PEAK1, RBFOX2, ANKRD36C, SST, VSNL1, PCDH9, RIC3, PKP4, MFN1, TCF25, PNMA8A, ITFG1, SESN1, TMEM179, TMEM59L, PIK3C2A, OGA, UQCRB, ULK2, GABRB2, TUBB4B, CERCAM, TSPAN5, DNAJA1, YLPM1, ZRANB2, RPS15A, CKB, BBOF1, SAP18, SELENOH, RPS21, MOBP, ARF3, TMEM144, USP33, DENND2B, ENC1, RPS14, NCOR1, SHC3, RTF1, RORA, NOXA1, TUBB2A, RPL28, KCNIP1, ENO2, KLHDC1, NELFA, SEC62, SLIT2, ERBB4, HLTF, CNTN5, MBNL2, TCHP, MYO16, SGMS1, TNK2, PKD1, SRSF5, RPL23, DDRGK1, SLCO3A1, CA2, DOCK3, RNPC3, DPP10, SLC38A2, NRG3, PCDH8, CES4A, BSCL2, RPS27, RTN4, MICU2, CALY, NDUFA5, KIAA1217, SGK1, CELF2, ZFP14, CRLF3, GAD1, RNF157, TAF1D, ARX, BEX3, PNMA2, IFT38, FGFR2, DSTN, PAAF1, UNC5C, TRPS1, EYS, GAB1, TMA7, GAPDH, CEP57, UBC, UBA6, RBM4, DOCK5, LRRC37A2, SLC12A5, YTHDC2, HNRNPDL, TENM2, PDIA2, SUGP2, FILIP1L, NDFIP1, NFIB, SNX8, NDUFV1, SLC9A9, ACTG1, CDH20, ABCA5, DAP3, SCAMP5, CSMD1, LYRM9, RPL19, PGM2L1, PSAP, SELENOP, AMY2B, LRRC63, MICOS10, CACNA2D1, METAP1D, CLDN11, NECAB1, TOMM7, LUZP1, UQCRH, CLMN, SLC44A1, RBM6, EIF1B, RPL37, PPFIA1, NLGN1, PDE3B, MYL6B, TOB1, NACA, RPL35, UBE3A, PPP3CA, DOCK1, FXYD6, QTRT1, AAK1, ATP1B1, DGKG, SGTB, ADGRB3, VDAC3, SIN3B, PEBP1, ATP5IF1, ZNF207, CNTNAP2, SPPL2B, SPRED1, SRSF7, SLC4A8, AKAP8L, DAB1, COX7A2, CHGB, SLC24A3, NDUFA1, LYST, PPIG, NPM1, RNF220, ALDH5A1, TFEB, RPS27A, PDE5A, SRRM3, EPHA3, TUBA1B, COX6C, RPH3A, RPL3, NFKB1, CNTN1, KLHL23, BEX2, FKBP5, CXXC4

Column: 401_2026_3110_MOESM2_ESM.xlsx-S7-Microglia
Genes (772): ADAMTS10, MT-ATP6, P2RX7, KMT2A, A2M, NEDD8, TNFRSF10D, GRB2, BTBD8, ZFP36L1, CD86, IFI44L, TMEM65, KDM4B, ADCY7, TMSB4X, CKB, SIN3B, FAM53B, TDRD7, PREX1, NDUFA1, TSC22D3, MT-ND5, CLSTN1, ISCU, AGFG1, RPS25, NSG2, FOXP1, PDIA3, ALDOC, PPP4R3A, SERPINE1, DOCK5, ACER3, PLP1, NDUFC2, BEX2, AUH, ATP8B1, CYP27A1, SLCO2B1, RPS27, ZNF791, ACTG1, BIN1, TAF1D, HS3ST4, FHIT, MYH10, MKNK1, GPR183, RAB11A, CPM, CACNA1A, ZBTB20, TMEM14B, POLR2J3, CPEB3, GABARAPL2, GAB1, UCHL1, RPL24, FNDC3A, TANC2, NBEA, SPARCL1, TUBA1A, ATP5PF, YWHAB, MS4A14, COTL1, PLAC8, SCN3B, MFSD12, BAZ2A, RPL9, IFNLR1, UQCRQ, TMA7, PARK7, SPON1, TXNIP, KANTR, AKT3, ADAMTSL2, CYCS, MAGI1, C11orf65, EDF1, SLC25A37, ARPP19, RAPGEF4, TXN, KCNQ5, CFLAR, CPPED1, NDUFA5, ATP1A3, MICOS10, HINT1, NDUFB7, ATP6AP2, COXFA4, ARHGAP31, SEC62, RPS18, MAD1L1, TFRC, PLCXD3, IQCJ-SCHIP1, SIRAL2, PRR5, JADE2, TMT1A, TAGLN3, OGFRL1, CAMK2N1, MRC1, ETS2, CCNH, NLGN4Y, SMIM35, TMCC3, SLC25A5, SERTAD2, TIAM2, EIF4A2, CDK5RAP2, IER3, FAM133B, UBN2, PLS1, HNRNPH3, ATP5MK, RASGEF1C, NHSL1, UQCR10, FXYD6, SLC2A3, DEF6, DSTN, PRKCH, SYP, KAT2B, ARPC2, ATP5F1E, PACS1, HSPBAP1, PRKCA, MSR1, SERPINI1, NTRK2, RPL30, RPS28, UBB, SLC44A2, NDUFS5, CSF2RA, GABRA1, CAP2, H2AZ1, CYTH1, ANKUB1, STX6, DPYD, COX7C, MKLN1, GPCPD1, HOPX, ITPR1, RBM3, GLUL, SMYD4, NAA38, PNKD, CREG2, TTLL4, TRA2A, C1QB, EXOC3, CCDC30, FGD2, MAML3, UBC, CADM1, AMN1, XRCC6, RPS3A, SCG2, KLHL24, FCGR3A, THY1, CEBPB, ZNF514, CSMD1, MS4A4A, CLEC7A, UMAD1, AQP4, SAT1, PTPRG, ATP2A2, TBC1D5, RPL6, NCOA1, PER3, RCAN2, APOE, SIPA1L1, COX5B, MDH1, SPI1, SAP18, OAZ1, MT-ND2, SNAP25, FILIP1L, IQGAP2, TUBA1B, USP9Y, CEP350, SLC25A3, RGS12, HSPA5, ANAPC16, RPL36AL, YWHAE, PRAM1, NACA, RPS7, ATP6V1F, SFT2D2, GAPDH, RALGAPA2, ACOT11, ETV6, HLA-DPB1, IRS2, ALOX5AP, MT-ND4, IKZF1, SAMD12, MILR1, DDX3X, EPB41, RPS23, NABP1, BBS9, PLCB1, MPRIP, TERF2IP, ARID5B, KCNIP1, CDC37, UBXN7, CALY, HEG1, CALM3, ARHGAP6, FAU, CYFIP1, ATP6V1G2, NRN1, NFE2L1, TLR7, ATXN1, SRGAP3, MYO1D, RASGEF1B, RBM4, IRAK3, ITM2C, MAP2K5, MVB12B, ZBTB1, COX19, VPS8, TUBA4A, ELF2, ATRN, LEPROTL1, ASAP1, PANK2, FAM149A, RPS21, TMSB10, STXBP1, FEZ2, CTBP2, ZDHHC2, SULT4A1, CDK6, GRIK1, LDHB, PTAFR, DUSP22, ELL2, UTY, FTL, RPS15A, ADAP2, RUNX2, RBM14, NEK7, LHFPL2, SINHCAF, PID1, CKLF, PLAT, ITPKB, STMN2, COX7B, COX6C, SORT1, BBX, B2M, RPLP1, CARD8, B4GAT1, NOL4L, DDX5, FMN1, RNF217, GALNT2, USP53, EIF1B, OLFM1, SLC11A1, ARL17B, FCHO2, RGS10, SKIL, ENO2, SRGAP2B, ARID5A, HECTD1, COX7A2, PHLPP1, SNRPN, BANP, FOS, H2BC5, IL10RA, ATP5F1B, SPIN1, TUBB3, SLC1A2, MX1, SYT17, PIK3CA, PLEKHA5, GRAMD1B, PRPF38B, CNOT1, BCL2, YPEL2, MCF2L2, RPL36A, PNISR, GOT1, IFITM10, PCNX2, PLEK, BEX1, CCNG2, CORO1C, INPP4B, DTNA, HAMP, NDUFA13, PRKCE, MT-ND4L, MAN2A1, CST3, SCG3, PCF11, SEMA6D, GALNT10, MYOF, RPL38, CALR, PPP6R2, SCG5, U2SURP, IARS1, RAC1, RBMS3, POU2F2, ANK2, PPARD, HSP90B1, FOXO3, SPNS2, MYO1E, YLPM1, ATP11A, ZFP36, UBE2N, COX4I1, MORF4L2, GRK3, SLC38A2, KCNMA1, RPS15, GNAI2, CHCHD2, MITF, ITGA5, ST6GALNAC3, ANOS1, TBX19, PDK4, SAMD4A, DUSP10, CYSTM1, RFX3, PFKFB3, MS4A7, CELF2, ALCAM, DDX24, SRP19, INSYN2B, FTH1, CPE, OTULINL, DOCK11, MAF, PHC2, MT-CYB, TMEM50B, ZNF846, RAB6B, SCIN, SPP1, RPS20, GPRIN3, SSH2, CPA6, RPS12, ATP6V1D, ENO4, RPL35A, ATP5IF1, INKA2, FLOT2, FCHO1, TNFSF13B, SNCA, APBB1IP, IL15, TBC1D8, FAIM2, H3-3B, CEBPZ, RPS6KA2, DYNLL1, HSPA8, COQ2, CALCOCO2, RANBP2, USP6NL, ZBTB37, PRKAG2, FGGY, CDKN1A, NAV3, DDX39B, PIK3IP1, SPN, DOCK3, CTBS, SRP14, HPGDS, MSN, OLR1, NME2, ATG16L2, TCEAL2, IFNAR1, CHN1, PRKCB, RPL21, ADAM28, MT-CO2, SRP54, TLR5, XPR1, RGL1, KLHL6, IL4R, STMN3, ZNF254, INSR, DEPTOR, FBXL20, SPATA6, LARP7, BTK, HLA-DRB1, BNIP3L, EPB41L5, NDUFA11, MIF, RPL15, RASAL2, TMEM163, OPRM1, CTSD, SMARCC2, ELMO1, WASF2, GABARAPL1, USP3, MYH9, QTMAN, ARID1B, RPL10, PARP14, CALM1, UBL5, SDCCAG8, RPL37A, ALOX15B, CIITA, PHF21A, CEP63, ZC3H12C, L3MBTL4, PDE5A, SH3KBP1, GPR34, RGS4, SDK1, SLC6A6, LRCH1, RASGRP3, FAM135A, MBP, ESR1, GCLC, SLC60A2, CLASP1, PNMA2, PRKN, KCNMB2, ITGAX, TNKS2, TPM3, RNASEK, FGD4, GADD45GIP1, CLHC1, ENPP1, TUBB2A, CCDC200, CD164, CCK, NAF1, LDLRAD4, LPAR6, NRGN, ID2, RPL41, SIGLEC5, NEDD4L, MLLT11, BEX4, USP11, GAP43, LPXN, CACNA2D1, WNT2B, ATP6V1E1, WIPF3, TRERF1, PDK1, ATP5MC1, SRSF7, WDFY3, GOLM2, LAT2, TCF25, RPL19, TANC1, UTRN, NEK10, RAD23B, HP1BP3, DLEU7, RUNX1, CD74, TIGAR, ZNF292, GLIPR1, CTTNBP2, CIRBP, MTCH1, PTPN2, TNPO1, H2BC21, RGS7, PARP8, KDM3A, DPP6, RNF13, BAZ2B, GSE1, SEZ6L2, KIF21A, IMMP2L, TNFRSF1B, OSBPL3, ATP5MC3, VAV1, DHRSX, TMEM144, ZNF618, AP1B1, HSPE1, ZRANB2, CPVL, DSCAM, SNCG, H2AC6, OXR1, GPM6A, COX6A1, MT-ND1, HSP90AA1, RESF1, DCLK1, CTSB, RPS27A, PLEKHA8, LRRK2, CLEC2D, BEX3, TF, RPL39, DOCK10, GSN, SEC11C, CHCHD10, CDK19, SOD1, APBB2, ARSG, DUSP18, ARHGAP15, CHD2, ANLN, KCNK6, PTPRE, CHST15, FAM177B, RPL34, SHOC1, IPO7, ENOSF1, GOLGA4, BEX5, CLEC16A, R3HCC1L, IFNGR1, EIF1, ZDHHC14, KAZN, SAMD9L, NCALD, AEBP2, ATP5MJ, NAMPT, NUCKS1, ZBTB16, RPL17, MGAT1, TANK, TBC1D1, TUBB4B, BTG2, GLDN, ZNF800, P2RY13, ABCA1, CACNB2, ITGAM, TNFAIP8, COX5A, RAN, TG, PPIA, AP2M1, MLLT6, ERBIN, PCGF3, HNRNPDL, CSGALNACT1, TENM4, EMSY, CCND3, ELOB, SUMF1, MT-ND3, UQCRB, TTC14, SKP1, CD37, SLC2A5, HMGB1, FKBP5, WBP2, VSNL1, APLP2, CYBRD1, AMOT, MAML2, NDUFB8, VASH1, CAMK2D, RPL14, PILRA, SIGLEC10, CHGB, VDAC1, PCMTD2, DZIP1L, XYLT1, RPS4X, ZNF706, TAB2, ERCC6, KLF13, KIAA0930, ANP32A, CX3CR1, EML4, PELI2, CDH26, PRDX2, PLXDC2, SH3TC1, ACSL6, WSB1, CYTH4, RPS14, KIF26B, STMN1, RASSF8, HDAC9, CD14, ABCG1, PRKX, TPRG1, IBTK, ZNF652, UQCRH, APOC1, FRRS1, RPL7A, COX6B1, PADI2, STK38L, GNAQ, RPS6KA3, ARRDC2, H2BC18, EXOC2, EID1, MOAP1

Column: 401_2026_3110_MOESM2_ESM.xlsx-S7-OPC
Genes (81): SAT1, MAP2, KCND2, SPG7, SLC8A1, ARL17B, TUBB2A, SYT1, HDAC9, ENOSF1, CCK, KCNJ3, GPR158, SEM1, UCHL1, GPM6B, APOLD1, ASTN2, BEX1, LUC7L3, SRP14, NME2, LEPR, HIP1R, HIP1, TTLL6, PTN, METRN, ROBO1, FNBP4, GALNT10, ATP1B1, SMARCA2, RPGR, HMGN1, SLC60A2, ENC1, PRSS48, EGFR, CASK, PARD3, BEX2, CRLF3, TUBA1B, PEBP1, PREX2, GOLGA8B, PNN, LRP1, HEPN1, FKBP5, WSB1, RPL15, CALY, RPL7A, SHOC1, CFTR, RPL13, ELOB, GOLGA8A, NEGR1, SPDYE3, ADGRB3, RGS4, SLC35D4, SPDYE2, ANKUB1, CDH20, PAPOLA, COL9A2, PIGC, H2AC6, SELENOK, CTNNA3, PDE5A, GABRA1, GAPDH, H3-3B, TMSB10, PGP, CAMK2A

Column: 401_2026_3110_MOESM2_ESM.xlsx-S12-Cluster_5
Genes (92): FHIT, VCP, PDE4B, AP2M1, CAMKMT, STMN1, RPL38, PPIE, ATP8B1, CFAP46, FTL, TPI1, TUFM, CNTNAP2, WWOX, NPAS3, ABCF1, SRSF3, FTH1, HDAC6, UBB, PDE10A, TUBA1A, SH3RF2, BACH2, MTRES1, RORA, AGBL4, HSP90AA1, HTR4, TCF12, FCHSD2, GFAP, RPL37, ATP1A2, MT-ATP6, GLO1, TUBB4A, DLGAP2, ZNF417, RABAC1, MT-ND4, ASTN2, ACTB, NAA10, CST3, EEF1A1, PTGDS, PLP1, NOL8, MAP1A, COLQ, SLC1A2, HSP90B1, AUTS2, UNC5C, FAM171B, UBC, NEDD8, MAP1B, NDUFA3, MAGI2, SCFD2, RPS27A, CRYAB, MT3, DDX5, ACSF3, CLTC, GLUL, RPL37A, FAIM2, IL1RAPL1, SNAP47, CLU, P2RX4, ATP6V0C, NAV2, SPP1, FBXO16, RPS6, BCAP31, RFC1, LRRC4C, RBMS3, GRIP1, TUBB4B, MT-ND1, PDE8A, CEP68, GAPDH, RPLP1

Column: 401_2026_3110_MOESM2_ESM.xlsx-S13-Cluster_5
Genes (288): GET1, PGBD5, FARS2, HMGCLL1, CBLB, GNB1, NYAP2, TSLIG3B, ITM2C, METTL24, MAP4K4, BRSK2, ZNF25, GNG4, OLFM1, EPB41L5, GDA, RALA, TUBB4A, PAK5, MAGED1, CYRIA, XKR4, GALNT11, SLC37A1, UBE3D, PRPF8, SPG7, ZFYVE28, SCLT1, CAAP1, RYR3, TSPAN7, SGMS1, HSPB1, BLCAP, ERCC8, ATP9A, MAST4, PHYHIP, TTC9C, HIBADH, ARL2, ESRRG, HNRNPU, SYCP2L, H1-10, METAP2, PRDM2, YWHAB, ADAMTS10, CDKL3, PMS1, SEMA6D, ARHGEF11, SHOC2, GPR162, TNR, ZNF618, CPNE8, FEZ1, GRIA3, NPTX1, BCL2, ADAR, MDM4, PROS1, SLC41A2, STARD13, TSPYL2, RBMS3, TOLLIP, NPAS3, AKT2, CCND2, CADPS2, PDSS2, FKTN, HPCAL4, STX1A, RNF217, ZBTB20, ASAP2, KHDC1, GALNT1, HSPH1, RFX7, RFX3, HPRT1, NAALAD2, ST7, RPS6KA3, SLC13A3, TCF12, IQSEC2, PDIA3, STAM, LUC7L3, BHLHE40, PPARGC1A, SCD5, ESYT2, PKIG, YWHAH, USP24, HYCC2, FBXL2, GABRA2, CDH2, CCK, IFNGR2, RIMBP2, GDAP1, NACA, ARHGAP26, MORF4L2, GPC1, DOCK7, RPL30, CRY2, NRP1, ARHGEF4, TIAL1, COL26A1, SNX32, HNRNPC, GAS7, LRRC8D, PARVA, RRAS2, QSER1, PALLD, ZFP90, PRKAG2, ST8SIA3, CWF19L2, DECR1, RALGPS2, TRPC5, AFAP1L2, BICD1, RAB10, SHANK1, TMLHE, WIPF2, SRRM1, MORF4L1, SYBU, TFCP2, DCDC1, DNAJC15, RBMS1, BTBD10, SBNO1, TRIP11, TPM1, TASP1, MAP7, CA3, CAMK2B, KCNK1, TTLL5, NME7, MBNL2, SKP2, RUNX1T1, ELK1, CHST11, UBE2O, DPYD, EPB41L2, EFNB2, NAV1, LMBRD2, SETBP1, EPHA10, PHACTR2, SLC38A1, CDKL1, FAM81A, TSPYL4, TMEM163, SGSM1, FOXK2, CAPS2, UVRAG, INTS6, TDRP, LRP1, ZNF318, MPPED1, ZNF800, PTK2B, ARFIP1, CACNG8, SDHA, ARID4B, LRFN2, LRCH1, SNCB, WIPF3, CARMIL1, TACC1, ZDHHC17, MSI2, LUC7L2, AP2A2, PIBF1, TBC1D9, TTC13, TBC1D23, GSTCD, TBC1D30, NAA35, RAD50, SRSF5, MAP4K5, KBTBD12, CDK8, ATP2B3, PRICKLE2, MYO1D, HS1BP3, ARNT2, HGSNAT, ZSWIM6, OSBPL3, AHCYL2, EGLN1, GRIN1, CEP57, CSMD2, ODF2L, RSPH3, ATP5F1A, CD247, SRGAP3, MALT1, SON, ASCC3, URI1, BMPR2, FAM13A, CDH7, PRMT8, TNIK, CCDC85A, ARHGEF9, CEP295, ZNF875, GRIK5, HNRNPA2B1, CACNA2D3, GART, TAGLN3, NUDC, ELMOD1, ATOSA, KLHL29, ZNF106, DGKH, CXADR, NDRG4, PM20D2, ACTR2, KIAA1671, GPLD1, SGCE, GLUD1, NCOA1, LCOR, NDUFS1, MAST1, EIF4E, COX4I1, MZF1, CRACDL, PTPN5, SMARCAD1, NOP58, DDX17, DPF1, KCNB1, RINT1, SEPTIN11, BRK1, RFC3, MEIS3

Column: 401_2026_3110_MOESM2_ESM.xlsx-S18-InNeuron
Genes (160): FUT9, ATP1B1, MT-ATP8, PGAP2, MYRIP, AHI1, GABRB2, C11orf58, GABRG3, SIDT1, IL1RAPL1, DMD, DOK6, ADGRV1, CSMD3, MT-CYB, BEX1, VSNL1, PDGFD, DKK2, DDX24, MT-ND4, PDE4B, SNTG1, RNASET2, MT-ATP6, SNRNP70, SV2B, PLCH1, UPP1, NFIB, PRKAR1A, UNC13A, BCL11A, SSBP2, MT-CO2, LSAMP, USP11, SLIT2, SNX31, NDUFA10, DGKG, CRYAB, UNC5D, EPB41L2, PLXDC2, TRMT10B, SST, UBC, GOLGA8A, WBP2NL, CUX2, SPARCL1, TMEM132D, MYO16, ANKRD30BL, CIRBP, ACTG1, TCF4, HINT1, KCNT1, ADAMTS19, COBL, RGS7, KCND2, ARID1B, SVOP, FGF14, NPTX1, CALY, WLS, GPC6, ANTXR1, LRP8, PNMA3, H3-3B, RORA, BEX5, PLCB1, CDH20, SLC24A4, FLRT2, MRPL41, GNAL, PFDN5, CKMT1B, MT-CO1, PCDH9, PLCXD3, BEX2, HLTF, MBP, NFIA, YWHAB, MT-ND4L, EGFR, ACTR2, KIF26B, AGBL4, FRMD3, TCEAL2, KIAA1217, HSPA1B, RBM4, GRIK3, TCF25, ARSG, UNC5C, GAD1, FBXL7, VPS35, NTNG1, MT-ND1, AFF3, RPL37, HGSNAT, MT-ND5, PEBP1, GOLGA8B, LRRC4C, CDH12, FBN2, KLF5, SLC27A6, PHACTR1, SPTAN1, GRIA4, SOX6, MT-ND2, PCSK5, ZNF536, TRPS1, RPL38, RNF152, WSB1, CCND2, RPL3, CADM2, DECR1, FAM20A, ERBB4, CNTN5, FGF13, RASGRF2, TNRC6A, RPL41, MT-CO3, VGF, NDUFV1, NRGN, ELMO1, ATP11C, FRY, TRIM67, MT-ND3, MGAT4C, DOCK9, ZDHHC14, GUCY1A2, PILRB

Column: 401_2026_3110_MOESM2_ESM.xlsx-S18-Microglia
Genes (93): UCHL1, SDCCAG8, TMEM163, ATP5IF1, CALY, TSPYL4, RBFOX1, CLU, MT-ND4, NEK10, BTBD8, ST6GALNAC3, RTN3, SYT17, NTRK2, LRRC7, CLEC5A, KANSL1, TENM2, CYFIP1, BCL2, SDK1, ST8SIA4, RALYL, SPP1, COX6C, GRIA2, VSNL1, MAP1B, MARK3, ATP5F1E, KIF5C, DNM1, NRGN, SYT1, MT-CYB, ARPP21, SLC9A9, SMIM35, NSG2, ATP1B1, GPM6A, SPARCL1, ARHGAP6, RTN1, DHRSX, NRXN1, ENOSF1, CKB, OLFM1, PPP1R9A, CKLF, ANAPC16, STMN1, SNAP25, NECAB1, TBC1D5, CACNA1A, DTNA, PLXDC2, PEBP1, HDAC9, CALM3, NEGR1, CALM1, BEX3, CREG2, MT-ND3, ARNT2, SNCB, MICOS10, SLC1A2, CDK6, NOVA1, TANC1, NEFL, CHN1, IQCJ-SCHIP1, THRB, MT3, MAML2, NRCAM, TPRG1, GAPDH, RUNX1, KCNIP4, CSMD1, SNRPN, GABRB3, FCGBP, APOE, SERPINE2, USP11

Column: 401_2026_3110_MOESM2_ESM.xlsx-S18-OPC
Genes (219): RNPC3, MT-ND3, NPAS3, CPLANE1, LUC7L3, ZNF780B, NCBP1, ENC1, GNG12, PIKFYVE, RAD17, ZNF727, MT-ND5, FKBP5, ZBTB20, MT-ND4L, SORCS2, KANSL1, ZNF84, SLITRK2, NDUFB9, DYNC2I1, SFPQ, C10orf88, VCL, ASRGL1, CEP63, CCNT1, BCOR, XRRA1, AKAP12, SPATA6, NUDC, CYP46A1, NDUFS2, MT-CYB, AKAP9, ANKRD13A, SPATS2, SMPD4, JADE3, SON, MT-ATP8, CSMD1, CA8, CDK11A, ZNF302, MT-ND1, SRSF9, MMP16, MT-CO2, TIAL1, NRXN1, FGF14, BZW2, SNW1, BEX2, HSPD1, NBPF26, NRXN3, CIRBP, VDAC3, THAP6, GJA1, ZFC3H1, GABARAPL2, GAS7, GSS, CBR4, PLCG2, GOLGA8B, ARL4A, GOLGA8A, DLG3, COX4I1, BIVM, OTUD3, WSB1, COG6, NRGN, NSUN4, LIG3, STMN4, GABRA1, TASOR2, ADGRB3, NPAS2, BPTF, UPF3A, DHX33, IFT38, SNRPD1, MAP2, PCDH9, MT-CO3, SETD4, BRINP3, HEATR1, GATC, VEGFB, ENTPD4, SEC63, FCGRT, PLEKHH2, POLR1D, PDZD2, GPATCH2, MT-ATP6, GPATCH8, TMEM120B, PFDN1, PPFIBP2, SURF4, ANKRD36C, ARGLU1, RWDD4, DPYD, MPHOSPH8, DOK5, EIF4G1, SRSF5, RPAIN, ADH5, SRRM2, RBM25, METTL6, ADGRL3, ZNF618, TCF4, RGS4, SRSF10, NECAP1, NEMF, NCAM2, CLK4, RIGI, SCAF11, KLHDC1, CALY, ERBB4, CCK, OLFM2, RDX, SP110, CACNG4, ZNF335, LRRC4C, PCSK1N, SLC60A2, MT-ND2, C1QL2, TPCN2, SLC15A4, ARF3, ZNF711, EP400, ZNF420, DMD, EXOSC10, SYP, CDKN2A, CPB2, GOLGB1, COPS6, RTKN, DDX46, SEM1, RIC3, YTHDF3, NUS1, TAFA1, CCDC66, KCNJ3, CRLF3, DDX24, SRP54, CDH20, SYT1, DDX5, CSMD3, FBXO31, CAMK2A, PARD3, ZRANB2, TCHP, RTN4, FNBP4, DRG1, APPL2, YWHAE, CC2D2A, NXPH1, CFAP97, CADM2, SYN3, PRKDC, EIF4A1, CNTNAP2, USP11, POGLUT1, NLGN1, SAFB2, COPS3, SUMF1, RPL13, ATP1B1, C16orf95, PIGC, MT-ND4, SLC66A2, RABEPK, CYP2J2, SKIC8, KCND2, PNN, NARS1, PLPBP, GRM7, GNL1

Column: 401_2026_3110_MOESM2_ESM.xlsx-S19-InNeuron
Genes (112): FAM20A, KHDRBS2, MT-ND1, TCF4, C11orf58, DOCK9, ERBB4, NFIA, FGF13, CADM2, GABRG3, ACTG1, SNTG1, MT-CO2, FLRT2, CSMD3, RPL37A, PEBP1, MBP, GRIA4, MT-CO1, FRY, ARID1B, PLCXD3, LRP8, FGF14, DNM1L, LUZP2, RPL41, SSBP2, FUT9, WBP2NL, LSAMP, GABRB2, ADAMTS19, MT-CYB, PSAP, MT-ND4L, KIF26B, TCF25, FBXL7, MT-ND4, ADGRV1, VGF, MYO16, CIRBP, PHACTR1, PLCB1, GOLGA8B, GABRB1, DOK6, GNAL, ANK2, PCSK5, NDUFV1, ZNF536, AHI1, UNC5D, NTNG1, SLC24A4, LRRC4C, RPL37, NFIB, VSNL1, MT-ND5, SLIT2, TCEAL2, UBC, TOMM20, KCND2, RPL3, HSPA1B, TOX, NALF1, TRPS1, RBM4, LPAR1, RNASET2, WSB1, AFF3, CNTN5, PCDH9, MT-CO3, CUX2, CDH12, H3-3B, IL1RAPL1, GAD1, MT-ATP6, PRKAR1A, GLUL, PDGFD, MT-ATP8, TARBP1, SLC35F1, MT-ND2, MT-ND3, MCTP1, SLC1A2, CCND2, RNF152, MRPL41, CADM1, EGFR, DGKG, BEX1, BEX2, GPC6, ZDHHC14, SLC27A6, UNC5C, EPB41L2
